Paper: PMC3262222
Gene lists read by software from the paper's tables and supplementary files (Rummagene). Names were converted to human gene symbols, whatever the organism studied; row order is not kept.

Column: fgene-02-00090.nxml--A_Coding_SNPs_linked_to_exceptional_longevity_in_published_literature
Caption: 2008; Willcox et al., 2008; Pawlikowska et al., 2009, caloric restriction (Kuro-o et al., **1**)  (A) List of SNPs that were linked to aging and exceptional longevity in the literature based on candidate gene studies and/or animal models. Columns 5–7 define the referent allele (Ref Allele), the allele that was associated with longevity (EL Allele), and the frequency of the longevity allele in Caucasians from dbSNP. Boldface highlights genotypes with one or more longevity variants. (B) All additional coding SNPs in the list of candidate genes in which PG17 or PG26 carry non-referent alleles. Column 7 (CEU) reports the frequency of the referent alleles in Caucasians from dbSNPFOXO3AIGF1RHSP70CETPPON1MINPP1SIRT1KlothoB. Additional coding SNPs in genes linked to exceptional longevityGeneSIRT3klothoSIRT6SIRT5P ON1
Genes (11): SIRT5, KL, SIRT3, HSPA1A, MINPP1, IGF1R, PON1, SIRT1, SIRT6, FOXO3, CETP
